Paper: PMC9301876 (part 5 of 5)
Source: Rummagene, which extracts columns of genes from supplementary tables. Genes are given as human symbols even where the study used another organism, and not in the table's order.

Column: mmc4.xlsx-PC_cluster_vs_IC_cluster-Dataset_S3_Markers_of_non-immune_cell_clusters_from_normal_cell_atlas_Related_to_Figure_4
Caption: mechanism similar to that of benign collecting duct cells (Figures 4B and S3A–S3D and **Dataset S3**)  Dataset S3. Markers of nonimmune cell clusters from normal cell atlas, related to Figure 4
Genes (788): RPLP2, SLC25A3, ANAPC11, NXPH2, NDUFA7, MGST1, HMGN1, ID3, UGT8, HLA-C, GRN, HEBP1, BBLN, SPP1, LMNA, SAT1, RAB40B, SUCLG1, TNFRSF12A, ATP5MG, HERPUD1, MT-CYB, RPSA, RPL4, PCSK1N, ASAH1, TPT1, DHRS7, RTN4, EML2, CLCNKB, GNAS, CYS1, UTRN, RPL6, TXNDC15, CADPS2, APOE, EDN2, NCOA7, SMDT1, MGP, ITGA6, MTIF3, SPX, IFITM2, MYH10, COX4I1, NHERF1, LIMA1, GLRX, RPS16, RPS11, ARL4D, CD82, RNF152, CCNI, ATP6V0C, NRDC, EIF3H, COBLL1, RPS7, FGF7, CALM2, CA12, NACA, CLDN4, RPL27A, MRPS35, CD81, SCNN1B, ANP32E, SLC25A29, SEC11A, TFDP2, EIF3G, CTSC, PTPN13, SLC44A2, FTL, PIGQ, CALM1, MYO1B, CGNL1, TSPAN8, HIGD1A, EIF1, AQP3, TACSTD2, AOC1, G0S2, RRAD, SLC12A3, NICOL1, PHLDA2, GSTZ1, SERPINB1, CHMP5, FAM24B, IQGAP1, GATA3, PSMA7, HSP90AA1, GPX3, C12orf75, CAMTA1, GPAT3, CLCNKA, SLC8A1, MT-CO1, MPP7, RPS21, HMGCS1, TSC22D1, SLC25A39, RPL18A, GCSH, LIMS1, DUSP2, ITIH5, SLC26A7, GAS6, QPRT, TBC1D1, SLC4A1, SRP9, TCEAL9, RACK1, SLC25A25, RPL27, MARCKS, RHOBTB3, SPATS2L, BTG2, ERC1, COX7A1, MNS1, MARCKSL1, HADHB, MECOM, AIF1L, ATP6V1E1, SLC66A3, RPS14, COX8A, PACRG, IER3, HOXA7, UXS1, RPL7A, RPL17, HCFC1R1, ATP6V1C2, DUSP15, PCNX4, PIK3R1, HSPH1, GLUD1, MAN1A1, CTSF, IER2, TMEM61, ATP5F1C, CKB, EMX2, ADGRF1, IQGAP2, ID1, WASL, HLA-DRA, EXOSC7, RPL37, DCXR, UXT, ATP5PF, L1CAM, S100A4, SMCO4, SLC16A4, LPCAT2, GRB14, GABRA2, IRF2BPL, CRIP2, SMIM24, PDCL3, HSPA1B, RPL13, ECHDC3, HLA-DRB1, RPL29, STC1, WNK1, ARHGAP29, C16orf89, HAGH, PXK, ACSM3, RPL31, COMT, SRARP, NSA2, EPCAM, KIT, NDUFA10, COX6A1, PAX8, SLC43A2, MIEN1, RPL18, RPL35A, KCNJ1, TMEM178A, COL6A1, RPS28, TBX2, VAMP8, PTPRF, DCDC2, ALDH1A1, PRSS8, ATP1A1, PRLR, H1-10, KRT19, RTN3, TMEM176A, MGST2, GADD45G, HSPA1A, BSND, GOT1, BACE2, FAM3C, HES1, BCAM, DSTN, RPL9, RPS6, RNPC3, PLAAT3, ATF3, ATP6V0B, OAZ1, DUSP1, RPL7, SLC26A4, CD24, SERPINA5, CA8, FGF9, EPS8, ACTB, EEF2, COX6C, GNS, CHL1, VGLL4, KRT18, RPS8, ST6GAL1, RPL36A, RPL14, LRP11, APLP2, RPS9, ATP1B1, CELF2, EGR1, ANXA2, NEDD4L, MRPS15, IL18, FXYD2, ST13, NDUFA8, SLC25A6, RNASEK, IGFBP7, RPS3A, INSIG1, AZGP1, ITM2C, NDUFB5, TMEM176B, PLS3, RPS15A, PGLS, C5orf15, PRSS23, TMEM52B, RPS2, RPS3, LHX1, TSPAN1, AQP2, NDUFAB1, LYPLAL1, RPLP0, ITGB1, CLDN3, AFF1, STAT1, RPL11, CDH16, MPC1, CYFIP2, ARSL, NUPR2, HLA-B, NR2F2, CXXC5, PIK3C2G, UGT3A1, RETREG1, SPINK1, THSD7A, FOXO1, RPL12, UCHL1, ACAT1, COPE, CAV2, LAMB1, ATP1B3, RNH1, PTMA, HLA-F, HIGD2A, RALA, GPRC5C, SPINT1, CLNK, RPS17, SYTL2, HLA-DPB1, GADD45B, POLD4, S100A2, MYO6, LITAF, BEX3, LRBA, HNRNPA1, SCNN1G, HSP90AB1, PTGR1, SOCS2, MCCD1, TMED5, BSG, BRD7, GLDC, ETFB, PPP1R12B, ESRRG, RPL28, CDK2AP2, UAP1, SELENOW, ISCU, ID2, PRKAA2, RPL26, COX7A2L, FAT1, LGALS1, ITPRIPL2, TWF1, RPL8, CAT, LGALS3, ATP5PD, CD59, HOXD8, ANXA5, NUCB2, EIF4B, RPL23A, MXRA5, SELENOH, SEMA3C, VEGFA, ZNF44, BORCS7, NNT, PLCL1, SLC25A5, SELENOP, TCEAL3, ADH1C, COPRS, COX7A2, EEF1D, CREM, LRRC75A, KIF21A, DHRS3, ATP6V1F, MSMO1, NOP53, HPRT1, GNG11, VAPA, MCUR1, ANXA4, TBC1D14, ADM, RPS10, HLA-A, HMGCS2, ERMP1, CDA, YWHAQ, PLAAT4, PTGER3, EIF3L, ID4, NDUFC2, RALBP1, RPS12, GALNT11, TMEM101, ABCC4, OXCT1, MACC1, ATP5MJ, RPL22, BTG1, DUSP6, PIM3, RPL30, GATA2, DSG2, RPS15, MT2A, TMEM14B, ATL2, ITPR2, NDUFA12, HEPACAM2, SLC38A1, PLEKHB2, MIDN, SPTLC2, RPL34, FGL2, FAU, SMIM14, RHBG, KLF10, CRYAB, MAL2, ZNF704, YBX1, COX7C, RPL10A, ZNF292, KCNJ15, PKHD1, KCTD12, SDC2, HADHA, BNIP3, KITLG, LRPAP1, TCEAL4, KNG1, RPS25, LEPROT, CTNNAL1, CITED4, MIF, FOS, FOXI1, ATP6V0D2, ZFP36, SMIM22, EEF1A1, GULP1, BHLHE40, DEFB1, TPM1, ARL6IP1, VAV3, UQCRB, MINDY1, ARHGAP18, WASHC3, IMPA2, PDE1C, SULT1C2, RPS18, APP, EIF3F, RAP1GAP, VDAC2, KRT7, CHPT1, BEX2, RPL37A, VDAC1, TMEM106C, ATP6V1A, DBI, SLC2A1, CD74, CLU, CLDN7, BLOC1S1, JUNB, HSPD1, MSI2, MT-ND4, UACA, RPL10, ARPC1A, GNPNAT1, SH2D4A, PPP2R3A, CLTA, B4GALT1, HIF1A, FBXO21, PPP2R5A, VTI1B, SLC39A6, DMRT2, DDIT3, PDE1A, TBCA, ANK3, DDAH1, SELENOM, RPS27, ATP5MK, MT-ATP6, CHCHD2, FAM13C, ADGRF5, RPL39, DDIT4, PLCG2, CYP51A1, UHMK1, PLXNB2, CCNL1, ADI1, RPS5, TNFRSF11B, TFAP2A, MT1E, IGFBP2, CA2, APOC1, RARRES2, SPTBN2, EFHD1, EEF1B2, RPS23, GDF15, EPS8L2, COMTD1, ATP6AP2, CISD1, PAWR, RPL19, PAPPA, SCGB2A1, CD9, ABCB1, SDCBP, RPS27A, GNA11, H2AC6, GIPC1, GLS, ECI1, IER5L, SLC4A9, ASB9, LAMP1, COX5A, IFITM3, C18orf32, UQCR10, RPL15, ATP6V0A4, SLIRP, GNG12, FTH1, KCNJ16, EIF3E, RBM3, S100A16, RCAN1, LRRFIP1, UQCR11, PFDN5, PTMS, GMPR, ANGPTL1, CYB5A, PAX2, PNP, GINM1, BCAP29, RDH10, ELF3, RPL21, FOXP1, RPL23, CTSH, ACSL1, H3-3B, RCAN2, S100A6, ANP32A, ATP5PB, ITGB8, ATP5PO, GHITM, TOB1, PARVB, CAMK2N1, COMMD6, HSPA8, DYNLT3, PDE4D, UQCRQ, CRYL1, PMPCB, ACTG1, FOLR1, SRGAP3, CETN2, RPS4X, SNTB1, H1-0, RPL41, KDM5B, BTF3, RPS24, STAP1, CTNNA1, CLSTN1, STK17A, HSPA2, STARD10, ATP5F1E, PTGER1, PSMB8, MAGI1, ITGA2, MUC20, SCPEP1, ERP27, ACVR1B, CIB1, SDHD, BICC1, MMP24OS, TFCP2L1, UGP2, KGD4, ATP5F1A, PPFIBP1, SLC25A4, KLF6, RPL32, ATOX1, UBL3, COL18A1, ERBB2, JUN, NR4A1, SPTSSA, SMIM5, CIAO2A, ADAM10, AKR1B1, ARG2, H1-2, PFKFB3, JUND, HSPE1, RWDD4, MIMS2, RPL24, IGFBP3, EMX1, PIGR, GSTM3, GLTP, ADGRG1, ZFP36L2, ATP6V1H, ABHD2, SYNE1, ATP6V1G3, RANBP2, NIPSNAP2, SDC4, CHCHD10, CAB39, CCT7, CEBPZOS, UBA52, RPL5, GADD45A, EEIG1, B2M, CLIP1, CPVL, RAB11FIP1, IVNS1ABP, VASN, SLIT2, ATP6V1D, PCK1, RPS29, PCBD1, TWSG1, SQLE, IGFBP5, HS6ST1, TSPAN6, CAPN2, TGOLN2, WWTR1, TMEM213, WSB1, EEF1G, SAV1, RPL35, PRDX6, PNPLA8, JUP, NDRG1, RPL38, RPS19, HOXB8, MSN, F11R, KL, HSD11B2, BCL7C, ENO1, RPS20, DZIP3, POU3F3, RPL36, ADIRF, RHCG, RPL13A, EFCAB14, EIF4A2, NDUFV2, SPINT2, RPL3, PHYH, METTL9, CERS4, PPT1, ERLN, CUL5, NTN4, CDKN1C, POLR1D, FXYD4, DCUN1D1, NUDT4, GOLM1, HIPK2, RPLP1, BHMT2, ACSL4, FOSL2, TPM4, GLUL, CALB1, AHNAK, RPS13, TSPAN7, MAP2K2, ZFP36L1, TMEM35B, TTC39B

Column: mmc3.xlsx-Signature_matrix_of_BHD-RCC-Dataset_S2_Signature_matrix_for_deconvolution_method_Related_to_Figure_2
Caption: as those of 16 BHD-associated kidney cancers analyzed in this study (Figures S2A–S2D and **Dataset S2**)  Dataset S2. Signature matrix for deconvolution method, related to Figure 2
Genes (1784): ADD3, LAPTM5, CRK, AKAP11, TUBB2A, EVA1B, PTPN18, VAMP2, BASP1, RGS19, INPP5J, SMTN, MEIS2, ZEB2, SPN, RAB11FIP1, PSMD7, DUSP15, NDUFB6, BCL2, MRPS34, GAA, INHBB, TFAM, APOLD1, ABCA5, LSM5, CTBP2, AKR7A2, MITF, ECSCR, FLII, RUFY3, CEACAM1, FYB1, CA4, RAB13, SLC16A10, PLA2G12A, NAA20, WLS, PHF20L1, CLN8, PLCL1, MOCS2, EBF1, LIMS2, TERF2IP, CD8B, FOS, ESAM, INO80D, SLIRP, EMB, MARCKSL1, BOLA3, LDB2, C16orf89, H1-10, MYL9, ZNF24, CD302, METAP2, FCHO2, CPE, RNPC3, EXOSC7, SNAP23, PPM1A, FAM107A, IST1, PDPK1, KAT6B, TSPAN33, GLRX5, S100A13, CD2, EFNB2, DOK2, YPEL3, RGS18, TPM4, BUB3, NEU1, PPP6R3, ACADS, PDE4DIP, TRIM73, RCSD1, CD55, ID1, MAP1B, POLR2J3, FAM168B, NID1, CHMP2B, TUBA1A, C1QBP, ILF2, ZNF706, LTAP1, PLEKHO1, TMEM47, SAMHD1, ITGA2, TPST2, PTPRF, MARCKS, ISCA1, MAGI1, NEURL1B, RNASEH2C, C19orf38, SPEN, LPIN1, FKBP9, EXPH5, C11orf96, SOCS2, ATAD1, CAPG, CAV2, ZMYND8, FGFBP2, PTMS, UBE2L3, SLCO2A1, EPAS1, MEF2C, ACOT11, NOSTRIN, IGFBP5, ACTN1, CKMT2, UBE2R2, PAX8, PALLD, GDE1, TFRC, PCNP, TCP1, SPRY1, CCDC85B, WIPF1, FBXL17, STMN1, SLCO2B1, USP16, CDK13, MPHOSPH8, GNB4, NT5DC1, RBM4, TAOK3, PSMC4, CCPG1, NR3C1, C1orf122, GPSM3, ATPAF1, JUN, EIF3M, MRPL21, ARFGAP3, UFC1, PARP14, SEC61A1, SMARCA2, TYMP, MRPL18, TCF4, RNASE6, RILPL2, GDI2, PTPN6, CD86, RNF13, USF2, KANK1, HIBCH, MFGE8, DHX9, GNPTAB, COXFA4L2, PDE1A, MRPL54, CX3CL1, ARSD, IDH3A, CISD1, SUPT16H, CREG1, UBE2M, PLXNC1, CLIC3, CDC37, UXS1, MAPKAPK2, DYNLL2, FAM135A, SRGAP1, TMEM171, JAZF1, MAT2A, CREM, MCAM, MPEG1, AKT2, ABCC4, TMEM208, SVEP1, C3AR1, SLK, GJA1, PBX1, ELK3, FBXL5, MBD2, DPP4, EXOC3L2, SYNGR1, PTGDS, C5AR1, F13A1, PTPRA, PAQR5, NAGK, THBS2, KLRF1, OPA1, LIMCH1, RETREG1, PHC3, AIMP1, PSIP1, HCST, SORBS2, FAM107B, SDF4, GRB14, TNFAIP2, AKIRIN2, ARRDC3, MIDN, ZNF827, DLC1, STAU1, PTAR1, APOBEC3G, CYP7B1, OXR1, SF3B2, REX1BD, RBIS, ATP6V1C1, NEDD9, APOBEC3A, EVL, SLC44A2, SCCPDH, DCPS, ABHD3, FNBP4, GZMH, BRD4, BCL2A1, IGSF6, TSPAN14, MS4A6A, NDUFA7, TMEM109, EMC10, CLEC14A, INPP4B, PPP1R2, ADD1, LAP3, CLEC9A, DDIT3, CDK16, HTRA1, BDP1, NAIP, ANO6, VDAC3, VWA1, RAB5IF, CEP170, UBXN1, PIAS1, SMIM5, RNF115, PTCD3, GGT5, CSGALNACT1, ZNF770, CLNS1A, CSF3R, AP1B1, SACM1L, APEX1, CLIP1, VSIG4, NBEAL1, PTPN12, AKR1A1, NHERF1, SLC29A1, TNFAIP8, IER2, LTA4H, SIM1, TBX21, TLR2, SYTL2, TMEM204, PECAM1, HOXB3, RGS5, ACSS3, ELF2, PTGR1, PPP1R10, EGR1, ID2, SKIL, SLC7A7, PRF1, TRAPPC5, GTF2H5, MNDA, HSDL2, COMMD3, IL1B, AP2S1, ZNF431, TRAK1, RNF10, PEPD, SRSF1, FXYD5, VAT1, RAB1A, MRPL15, LLGL2, PFKM, RESF1, CXCR4, FGFR1OP2, SPECC1, ANK3, TUBA1C, SLTM, MRPS16, TGFBR1, MBD5, PLPP1, EGLN1, KLF7, TMED9, EVI2B, PIK3R3, IER3, VLDLR, LAMC3, PDZD8, UFL1, MXD4, MTIF3, COL1A2, IFNGR1, TREM2, PCDH17, UBE2J1, EMC3, ERCC1, THUMPD1, ATP10D, AGPAT3, STK39, FLOT1, MORF4L2, STARD10, STRAP, CSF2RA, FAM50A, POLDIP2, HSPA2, PCDH18, MAP2K2, ENDOD1, ENPP4, PET100, OSTF1, LUC7L2, TRIM38, RAP2B, ANXA2, NFASC, HSBP1, PDGFB, SUCLA2, DNAJC19, PRKG1, LCK, EIF3I, RGS10, STK17B, PDCD10, FRZB, SNX10, RIOK3, TTC39B, DEK, IL18, ZNHIT1, CTTN, TMOD3, CLN5, ISG15, ERLIN2, TESC, NAGLU, HGF, PHB2, EPCAM, FOLR2, CPEB2, RGS16, ANXA7, ZNF208, TSTD1, YAP1, BTG2, SH3TC1, LYPLA2, UTP20, CCNDBP1, STK17A, NUDT22, LGR4, POU3F3, NR0B2, CALCOCO2, CFP, TOMM5, PRKCI, SCAMP2, SNX5, LTC4S, CTSB, VMP1, SGK2, GTF2A2, CMC2, EMCN, SCIMP, ARAP1, RASSF4, GPRC5B, SLC38A2, KDR, WFDC2, COX17, APMAP, GRB10, HCLS1, HIPK1, MYD88, LAMB2, MRPS6, SEC11C, SLC4A7, SARNP, SNRPE, HEG1, KLF3, ITGA1, SAP30, HOPX, GLO1, DNAJA1, TMEM233, HECW2, HMGB2, CSGALNACT2, CCN1, ITM2C, C1orf21, HYAL2, MRPL4, ZNF655, SPTLC2, GIMAP5, LAMTOR2, MED13, KRT8, SASH1, TNFRSF12A, TUBA4A, SAT2, MYO1C, ARID4B, IL32, S100A4, ADPGK, NCOR2, FCN3, FMC1, PITHD1, GALNT11, TAP1, AKT1, ARHGEF17, OAT, CD3D, CLIC4, FBLN5, CDH1, PCSK7, PFN2, TBXAS1, PABPN1, PIK3C2A, NEXN, PFKFB2, RSL24D1, FRYL, SMIM7, NINJ1, ZNF493, GYPC, MAPK1, LEPROTL1, ARID5B, CAVIN2, TMEM87A, YES1, ZBTB16, SYTL3, TMEM116, CTSZ, SLC7A2, BTNL9, SLC11A1, STK4, SLC2A4RG, TRIM50, POLE4, FGL2, CPQ, CCT3, SNRPB, UBQLN1, OTULINL, FCGRT, TSPAN1, NDUFAF8, ITGB2, SAMD3, MAPRE2, DOCK2, CMTM3, GNA11, CUX1, DCP2, WWP1, RAB21, PHLDB2, DDX21, TIMMDC1, GZMK, PFKL, PPP1R12A, GRK2, FCGR3A, GPR183, PCYOX1, RB1CC1, SESN3, HDDC2, SBDS, STX12, ZBTB44, IGFBP4, ARSL, STOML2, ELP5, IGF1, ST14, HNRNPAB, CFD, TM4SF1, BNIP3, MR1, SOX18, RAB8B, KCNJ16, MIER1, TMEM263, PTS, PGAP6, CDH5, CFL2, RRAS, ANKRD9, TPM1, FH, LIPA, UPF3A, RABL6, TMEM61, UBE2L6, CALD1, TES, SPATS2L, YTHDF3, PKN1, UTRN, TGFBR3, MZT2A, EFNA1, PLEKHA3, SATB1, ZMPSTE24, FSTL1, DOCK6, RASSF6, POR, SPON2, BCAP29, UBA6, MAP4K4, ANKRD44, MT1E, PDLIM1, LBH, MAEA, LILRB4, BNIP2, NMT1, ARPC4, CALCRL, AREG, GOLGA2, FERMT3, LRRK2, EIF2AK2, PYHIN1, SYNRG, BIN2, HACL2, MEF2A, MAN2B1, EEIG1, ZNF644, AIDA, PDLIM5, CDC42BPA, ERICH1, CXXC5, NCKAP1L, RB1, MS4A4A, VTI1B, HERC4, VCAN, SYNPO2, HSPH1, IGF1R, NDUFAF4, RO60, RBMS2, GFPT1, FAM177A1, EIF4G3, CNOT6L, TNFSF12, CLEC7A, HSPG2, RNF14, SETD2, CRIP2, SVIP, CORO1A, ECE1, TUT4, LIFR, MERTK, SH3BGRL3, ITPRID2, LYST, JUP, CD247, PSMB9, GSR, CSK, IBTK, GTF3C6, GBA2, CD3E, PPP2R5C, RAB6A, MPRIP, BROX, ADAP2, TAGLN, MSRB2, MAP3K20, RBPMS, ARFGEF2, NGRN, AKR1C1, C3, ECHDC2, CSTA, OPTN, STOM, PRXL2A, ARHGEF7, ARL2, AMD1, PDIA5, WAC, CCL5, CMC1, ITM2A, CSRP1, BGN, THAP4, CYFIP1, NABP1, CAMLG, SLC8A1, EIF4G1, PCMTD1, ATXN1, LIN7A, SESTD1, ACAA2, SMYD2, RIF1, TRAPPC4, G3BP2, ENPP2, CEBPB, HMOX1, MIEN1, DYNC1LI2, MRPL35, LCP1, GADD45GIP1, STAC2, UBE2E3, SLC25A11, ZFP36, TAMALIN, SPPL3, ABRACL, C1QB, TUT7, PLXDC2, PTPRE, ROBO4, MKLN1, STEAP4, RHOG, VOPP1, NDUFV3, PLK2, PRKAR2A, SRGAP2, KIT, DENND10, KCTD12, HSD17B11, TNFSF13B, GRB2, SLC75A1, LUZP1, COPB2, POU2F2, SEC63, ATP6V1G3, SCAND1, LIMA1, CIPC, STX7, DRAP1, NCF2, RCAN2, GPAA1, KLRD1, SERPINA1, A2M, MGP, LILRA5, GPBP1, TYROBP, LST1, CEP350, SERPINA5, H2AZ2, MRPL3, CCT5, NUPR1, SFT2D1, FBXW2, OCIAD2, TRAF3IP3, CGNL1, IGSF21, ABCG2, BLVRB, THOC2, THY1, CYBA, ZNF451, CNPY3, PGRMC1, STX3, SH3GLB2, HES1, ICAM2, SIVA1, KMT2E, DRAM2, SUSD6, ETS1, MKNK2, HAVCR2, UFM1, RASAL2, SMAP2, PLOD2, ENDOG, PDK4, TMEM176B, TMEM256, WASL, PTPRC, AOPEP, CNPPD1, HIGD1A, JAML, DNAJC15, PSD3, OS9, SGMS1, PLEK, EMX1, MBTPS1, VCP, ERH, SAMD9, KIF1B, MYO9A, PPP1R18, LMO2, CMPK1, SBF2, TPD52L1, RNPS1, PDE5A, RBM12B, PAG1, MTFR1L, PXN, ISG20, CXCL16, NAA38, MZT2B, DNAJC1, PIGR, C9orf78, MYO5A, FAM161A, SLC39A1, RICTOR, PTEN, DMRT2, PSMD9, RANBP1, CCNB1IP1, YWHAQ, MCRIP2, PAM, FAM24B, GNG12, CYB5R3, GSDMD, SRP19, DNAJC7, XRN1, BCL2L1, ANGPT1, CD93, CNN3, ZNF704, PPP1R12B, PHLDA1, ARRB2, ZC3H13, TIMP1, GPR65, SNRK, PODXL, NAP1L4, SGK1, CD99, RGCC, DDX46, CAPN1, ANKRD10, SNRPB2, LARP4, ARHGEF28, CAMTA1, NFIB, AEBP1, GTF3A, TBX3, MS4A7, IFI27L2, FCGR2A, ARIH2, EMP1, WAS, NRP1, EPB41L2, TANGO2, GIMAP1, FN1, APOC1, VGLL4, TMEM14B, XAF1, MYH10, TP53I11, HUWE1, PABPC4, MDM2, CD44, GNPDA1, PPM1K, CAV1, BRD10, AGL, LPGAT1, GCGR, NFAT5, SUZ12, HOMER3, IFNGR2, VMA21, HDGFL3, RBPJ, GSE1, KLRK1, SYNE1, PLPP3, GULP1, S100A9, ASAP1, TRAK2, TJP1, PAFAH1B2, ARHGAP12, BCAR1, PUM2, TOP2B, PLAC8, UBE2V1, GZMM, CPM, HLTF, GATAD1, TBC1D15, GBP4, GPR34, NAAA, PLAAT4, PLLP, NETO2, CPT1B, CALHM6, ARL8B, HIPK3, TWF1, EDNRB, CYBB, PNRC2, LY86, RBP7, RBM26, TMEM38A, ATP6V0D1, BNIP3L, TRIM44, AKR1B1, ATP2B4, PRELID1, PNKD, ARL4A, TOB1, GCA, S100A8, PTK2, PMP22, TPM2, GOSR1, SMCHD1, ERLEC1, SH3BP5, SOS1, SDCCAG8, FCER1G, PAIP2, TMPO, CCT4, SLC2A3, HEBP2, PTPN7, DIP2C, C1QA, MINDY2, PGAM1, YIF1A, TRIM56, SWAP70, MAFB, USP33, ARPC1B, PLVAP, RHOBTB3, YME1L1, ZMYM2, NOL7, ZNF91, GNG11, LSP1, ABHD17A, GPSM2, ARFGEF1, MIS18BP1, P2RY13, TSC22D1, TRIB2, FLNA, OXNAD1, CDKN1C, RNF11, DOCK9, FRMD4A, ACADM, RBBP7, MRPL34, RHOB, CD34, RSL1D1, PTPRB, EVI2A, PPP2R5E, LGALS9, IFI44L, COTL1, COQ9, HOOK3, ADH5, DGUOK, CCL4, NCKAP1, LRRC32, RAMP2, TMEM35B, MMUT, TWF2, ARHGAP29, MUC20, SLC39A13, INTS6, YAF2, ADAMTS5, PTPN3, KLF2, GGA2, MCL1, ARF4, EI24, LPAR6, TIMM13, DAB2, PHACTR2, KGD4, IGFBP2, RAB3IP, C12orf57, BANF1, CSNK2A1, HPN, PIK3R1, CLPTM1L, POLR2K, PARVB, CAVIN1, SMS, RALY, ZDHHC23, HIBADH, DNAJC4, BLOC1S6, ATL3, LMNA, RAB27A, SNRNP200, TSPAN7, ABCA8, ELK4, CLCN3, SSH2, C7, SCARF1, RIPOR2, LSM8, BRD7, ARHGAP6, CTDNEP1, CYTIP, RTF2, PDGFRB, BEX4, IL7R, FUNDC2, LAPTM4B, BTF3L4, CLK1, LRPPRC, LIMD2, PIP4K2A, NPDC1, RNF181, EGF, ANP32A, NUP214, ILF3, PSMB10, F2R, ERGIC2, RNF149, CCDC28B, ARHGEF12, PHYH, USP53, ANXA1, AUH, VPS13A, MYLIP, UBE2H, RAB11B, LAMC1, EWSR1, TRIM8, ST3GAL6, CD163, HDLBP, CCL14, LCOR, SMC3, DNASE1L3, GZMB, CD53, CAB39, SLC7A8, TTC39A, POLR2J, ZNF518A, PTPN4, RBBP4, SNX3, RNF144B, REV1, ERO1A, KAT6A, MAF1, TMEM88, CTSW, EFR3A, ADGRL2, PYCARD, PSMD1, PTGDR, AKT3, SP110, GLUL, PHIP, CISD3, TMEM50B, ATP6V1H, CHD1, CYYR1, KLHL5, LY96, MECOM, SERPINF1, KLF10, C5orf24, CPT1A, NHERF2, IARS2, MRPL37, CLUH, RNASE1, BTBD7, FKBP5, TNS1, CLCNKB, TMX3, NIFK, TAPBP, RIN2, ITGA4, CCN2, RAB32, ETFA, GADD45B, CD68, IRAK3, HM13, VASP, ATP1B3, EHD4, PMPCB, PATJ, CYB5B, TNFRSF1A, YIPF6, MRPS35, CHL1, ABCC5, AGTRAP, CHMP2A, ZDHHC21, PSMG2, UBTF, NR2F6, CLDN7, YWHAG, GRSF1, FCGR1A, BHLHE41, NOTCH3, ARL4C, OGFRL1, HCK, ZNF503, COPS5, TAF10, TMEM141, CSF1R, PIM1, CFAP97, ATG3, DAG1, TM4SF18, TMX2, GPAT3, LRRC25, ACACB, STMP1, MRPS15, CCNY, FPR1, DPYSL2, AKAP19, TKT, EGFL7, FUCA1, EIF3D, STK25, EMP3, APOC2, NSD1, BPGM, SKIC3, PAWR, CD69, NUDT16, MICU2, METRN, SCOC, ADISSP, ARPC5L, SYNGR2, USO1, MTLN, TMTC1, CITED4, CNTRL, RHBG, YIPF3, SELPLG, TNFRSF1B, MLLT6, CST7, NHLRC3, CARD16, IRF2, SPTSSA, JPT1, PKP4, PPT1, SLC44A3, FYN, PILRA, DHRS3, SHPRH, PIGP, ALKBH5, PGLS, OFD1, CMBL, OLFML3, MYO1B, OSTC, CPNE2, TXLNA, KLRB1, OCLN, TP53INP2, GCSH, BMP2K, RMDN1, EIF3G, CTDSP2, LGALS2, CLSTN1, FBP1, FXYD6, GOLPH3, COPZ1, CUL5, CCL2, SECISBP2, CD84, FRMD4B, XBP1, MTX2, PRLR, COL1A1, TNS2, HOOK1, CD3G, TNFSF10, ARHGAP24, PPIC, ALDH1L1, GUCY1A2, MAGT1, PERP, PPA2, SAR1B, CARHSP1, COL4A3, SHANK3, CDC40, NR2F2, UQCC5, POMGNT1, GNLY, IKZF1, CCDC82, C1orf162, IQSEC1, ATP13A3, TRIM33, IAH1, PPARA, ERMP1, ESM1, CLTB, HIP1R, EBP, POLD4, NSL1, PTPRG, UGT8, CCDC102B, SPARC, CWC15, TSC22D3, LTB, CLMN, CREB3L2, BEX5, BMPR2, SMAD5, NOTCH4, LUM, PKD2, MRC1, THRAP3, SAMD5, R3HDM2, LTN1, DCXR, RAB31, NFIA, ROMO1, NKG7, PPP2CB, VPS13D, RAC2, ANTKMT, KANK2, TBCB, GMPR, RBM5, NCBP3, H2AJ, LSM6, TRPM7, RAB7A, ALKBH7, MPG, DOCK8, SYNJ2BP, UCP2, DCN, GMFG, CTSS, PSMC5, PDGFD, DPP7, SELENOK, PPCS, ANXA6, GRINA, IGSF3, LAIR1, CD8A, ADAM28, INSR, BLNK, NR2F1, TMPRSS2, DAAM1, JUNB, FZD4, SLFN5, JAG1, PDCD4, GADD45G, IL13RA1, RALBP1, MEAF6, CD7, AK2, STAT1, ADGRL4, DSE, SOCS1, GIMAP7, RBP5, APBB1IP, IRF1, NAXE, SELENOM, SLC19A2, NASP, FAAP20, TMEM127, TLR4, COL18A1, LSM4, CDC42SE2, LSM7, IFI27, TLK1, AKAP1, RNASET2, ANKHD1, ZFAND6, CTNNB1, SDHB, ABLIM1, USP15, TMEM245, RPS19BP1, POGZ, CAMSAP2, PINK1, LILRB2, LYN, AKAP12, HAMP, ZSWIM6, MYLK, ACO1, DAB2IP, DIAPH1, PTBP1, VCL, SOX6, PLAUR, SH3KBP1, TSC1, CD37, GLTP, PTGES2, GRHPR, PPM1L, FNIP1, MSR1, VWF, DLD, WWTR1, ODF2L, CFH, NBDY, PARP1, PREX1, PLIN2, FLNB, CNDP2, SLC35F5, REL, RFC1, SMDT1, RCOR3, PPDPF, KIF13B, PLAT, CIAO2A, NUPR2, CRYBG3, CRYZ, EFHD1, ZEB1, SLC39A10, DDIT4, TRIM22, DGKH, RNF152, ADGRE2, PRKACB, RAPGEF2, TUG1, MAP4, STUB1, RASGRP3, TMEM205, CCDC88A, CKLF, OSTM1, ARF6, KLF9, MFN2, CEBPD, VAMP5, OGT, SPI1, ATP6V1B2, SPIRE1, FASTKD1, NDUFA3, PSMG4, ME2, PRSS23, SF3B6, PLSCR1, EFHD2, CNIH1, LRBA, CD52, AIFM1, GLIPR1, C1QC, ERBIN, TANC1, SLA, PRKAA2, PLD4, CLCN5, ENAH, SMG1, PBRM1, POLR2B, MCOLN3, KLHDC2, CRIP1, TAF7, MRPL43, ATXN7L3B, SLC6A8, NOTCH1, TTC19, LY6E, DOCK4, COL4A2, PSMD2, AP5M1, AGFG1, MIA2, NCOA3, SNX2, SOX4, CLINT1, GZMA, RDH10, EMX2, ENG, RAB40B, UBE2Q1, XCL2, FCN1, SLC1A3, CCL3, EPC1, TEAD1, ALOX5AP, ARL4D, GATA3, PANK3, CIAO1, ERBB2, SUN1, EIF5B, FAM167B, RNF19A, AVPR1A, SPAG7, ACAA1, SEPTIN6, ATP2A2, CD2AP, SC5D, MAPRE1, OXCT1, CDC42SE1, IQGAP2, SVBP, BRAF, DUSP1, SPATA13, JCAD, NAMPT, PDCD5, CD14, GLOD4, SNRNP25, CLEC12A, CPPED1, KCNAB2, VSIR, KRT10, KRT18, SOS2, CALU, SPG7, ECI2, ELAVL1, ICAM3, RBMS3, PAPPA2, SKAP2, ANKRD29, LYZ, TFPI, MAX, CACNB4, MFSD1, PALMD, RAPGEF5, RTL8C, PPTC7, SCNN1A, COL4A1, LTBP4, RTL8A, EPS15, PRPF38B, MRPL12, AFF4, FLT1, SUPT4H1, SYAP1, ILK, ALDH2, PEA15, RGS2, CMYA5, COMTD1, CLCNKA, IK, UACA, MRPL33, AIF1, GASK1B, WARS1, PLD3, BPNT2, STXBP2, PCMT1, TIMM17A, SORT1, CLEC4E, MAF, ATM, SPRING1, ANKRD36B, LCP2, FGR, TFEC, SELENOF, ELOVL7, ETS2, ZC3H15, CASP1, IL2RG, ROCK2, MCFD2, RGS1, LYPLAL1, MRPS26, MTMR10, ZKSCAN1, TM6SF1, LHFPL6, DDR1, PRRC2B, UBA1, PPM1G, WDR72, TAF1D, SERPINI1, ACBD5, CX3CR1, GPR155, CD36, CERS2, EMP2, SLIT3, OSBPL9, SERPINH1, ID3, ATF7IP, ARIH1, RAPH1, EMILIN1, RDH11, ACTA2, COL3A1, BTN3A2, MGAT4A, ABI2, RAMP3, RYK, SEPHS2, SREK1, ESRRG, COL12A1, TIMP3, RHOC, ADIRF, SERPINB1, HMGN1, CYP51A1, SHTN1, DDX18, MED28, KCNE3, TMEM230, TSG101, FAR1, PPA1, SUGT1, FILIP1L, RAP1GAP, TNFSF13, FUCA2, HAGHL, RFLNB, CD48, BSND
